Paper: PMC3739014
Gene lists read by software from the paper's tables and supplementary files (Rummagene). Names were converted to human gene symbols, whatever the organism studied; row order is not kept.

Column: bjc2013392x8.xls-Sup_Table_S3-Unnamed_1
Caption: Click here for additional data file
Genes (14): ANXA1, TRIM38, FN1, HLA-DPA1, ANK3, HLA-DQB1, QKI, HLA-DRB1, CFH, HLA-DRA, RGS1, SERPINB1, PARP14, STAT1

Column: bjc2013392x7.xls-Sup_Table_SX-Unnamed_1
Caption: Click here for additional data file
Genes (6): OAS1, GDAP1, TRIM38, SERPINI1, DHRS2, ANXA1

Column: bjc2013392x4.xls-Sup_Table_S2-Unnamed_1
Caption: Click here for additional data file
Genes (87): GRN, RGS1, NQO1, PTPRG, PROS1, PARP14, SORT1, FN1, OPTN, SERPINB1, ELAVL2, MT2A, SYT11, BASP1, APLP1, HLA-DRB1, EGR2, FHL1, IFIH1, SESN3, CFH, RTN2, ABLIM1, NCALD, NELL2, RASSF4, NFKBIZ, DNER, FRMD6, PHLDB2, CLIC5, HLA-DRA, CLEC2B, ADA2, TRPS1, TDRD7, RASGEF1B, OAS1, BBS9, AKAP13, COXFA4L3, GSN, CD44, ARMC9, SELL, ANXA1, SERPINI1, ELAPOR2, EFHC1, SCN3A, TXNIP, ANK3, PSD3, BMF, DPYSL3, ARHGEF3, QKI, ITGA7, GADD45B, GDAP1, VMP1, NES, IFI6, C3AR1, STAT1, GSDME, BMP2K, CLU, HLA-DQB1, PMEL, ERICH3, HLA-DPA1, FUCA1, DUSP6, MAN1C1, OTUD5, MT1G, SPINK2, BIRC3, HLA-DPB1, APLP2, KLHL24, DHRS2, ATP8A1, TRIM38, ITGB5, MYLK

Column: bjc2013392a.nxml--Name
Caption: (HM cohort), 16 genes had a bad prognostic value and 21 a good one (**Table 1**)  Prognostic value of TSA-deregulated genes in primary MMC of newly diagnosed patientsSELLTRIM38ANXA1SERPINI1PTPRGTRPS1APLP2IFPTHB1STAT1OAS1GDAP1SCN3APARP14DHRS2KLHL24RTN2—HLA-DRAFN1BASP1SERPINB1KIAA1324LANK3RASGEF1BHLA-DRB1QKIHLA-DQB1NFKBIZSYT11HLA-DPA1MAN1C1CFHFLJ31033RGS1DFNA5EFHC1
Genes (34): HLA-DRA, ELAPOR2, TRPS1, GDAP1, QKI, SYT11, HLA-DPA1, SERPINB1, CFH, EFHC1, PTPRG, RGS1, BBS9, ANK3, FN1, BASP1, PARP14, DHRS2, TRIM38, STAT1, NFKBIZ, ANXA1, MAN1C1, KLHL24, HLA-DRB1, SELL, OAS1, RASGEF1B, APLP2, GSDME, HLA-DQB1, SCN3A, SERPINI1, RTN2

Column: bjc2013392x6.xls-Sup_Table_S4-Unnamed_1
Caption: Click here for additional data file
Genes (24): APLP2, RTN2, MT2A, SERPINI1, FN1, EFHC1, APLP1, SYT11, HLA-DRB1, GSN, HLA-DPA1, C3AR1, FHL1, STAT1, SPINK2, DHRS2, ITGA7, IFI6, BMP2K, BIRC3, HLA-DPB1, PMEL, TXNIP, GRN
